Source: Rummagene, which extracts columns of genes from supplementary tables. Genes are given as human symbols even where the study used another organism, and not in the table's order.

Genes (809): ALOX5 SGPP2 ANKRD36C FCGR2B DCSTAMP DNAJA1 CCR1 STAT1 MX1 C6orf62 CACNB4 IL17C SAMD9L NAGK MCUB OAS2 EMCN C1R RNF19B HAVCR2 CCDC71L FGFR3 IRF8 PLAAT2 NBN ZNFX1 FFAR2 GBP2 SH3BGRL2 KCNE3 HPGD ERAP2 RHEBL1 NFASC PLS1 PLD1 IRF9 SHFL RPS6KC1 PPM1H FASLG SPTLC2 GBP5 RBM43 ZNF248 DPEP2 PLEKHA4 CD101 OSR2 STEAP4 ELMO2 CA2 CCL8 MEFV HELZ2 CNTN6 PARP8 PLA2G12A OR52N2 CASP7 PSEN2 DDX60 LRRTM2 WNT5A AGR2 TCN2 APOL4 SLC11A1 PROCR INSR BATF3 HEXD NUPR1 PLEK CXCL5 TIMM10 AP5B1 FBXO6 IL1RN GIMAP7 TRIM21 UBE2L6 IL13RA2 TAP1 RGS7BP ZNF107 OGFR PLIN4 PSMA4 TRIM5 KLF6 ZBP1 GIMAP8 GPR132 TXNL4B LAX1 CLEC5A GSTK1 SP140 ADCY5 CYP3A5 SFMBT2 UBD SMPD3 HLA-A DOCK10 HOMER2 APOL2 FOLH1 SELL RPS3A CAND2 CCL2 TSPAN7 NR1H3 GBP7 C1S TC2N N4BP1 ABCA13 GIMAP6 RAB3IL1 DGKG CSF1 CSF2RB SP110 PSMB9 IL12RB1 CXCL10 MMP9 JADE2 TPBGL SIGLEC7 NAPA GBP4 RIPK2 TFCP2L1 RGL1 C2orf92 PSME2 TENT5A CTSL AGTRAP LYZ FBP1 ERAP1 PRRT2 CSTB APOC1 GCH1 MX2 NMI ADAMTSL3 EID3 GRIP2 HLA-E IFIH1 GBP6 CR1L UMODL1 IFITM3 C1QB ANKFY1 EVI2B C3AR1 ODF2L ANGPT1 STC1 LYPD5 TAPBP EME1 CELSR2 SLFN13 DOP1A CNP ENAM TNK2 PRF1 TRIM25 C17orf67 PNPT1 SSTR3 BATF2 ANTXR2 TMEM171 NOS1 IFI27 PTGR1 JAML STOML1 NUDCD1 OR52N4 ETV7 ASAH2B ZBTB32 OPN3 ZNF132 AZIN2 HLA-F TNFSF13B HLA-DOB TRANK1 SOCS1 DTX3L FANCA EPSTI1 RUBCN HOXB5 VEGFC GJA4 GNB4 IFIT3 USP15 ITGAM NTN1 RXFP1 IFI44L ORM2 IFNL2 COL12A1 IGF2BP3 MUSK RNF213 RBM11 FYTTD1 B2M UNC93B1 ADAM11 HADH DBF4B LACTB CYP21A2 CD80 LGI4 WASHC4 SLFN12L IFNA1 AIM2 MEX3B KCNQ1 HIRA SQOR RBCK1 GRIN3A IFNL3 H1-0 ZCCHC2 TDRD7 CCL4 TSPAN15 SLC30A4 PIWIL4 LDHB BCL2L14 PPARGC1A IL4I1 F13A1 ALPL GRPEL2 MATK CARD6 FNIP2 SSTR2 NEFH STAC3 IRS1 TPSG1 LYSMD2 MRC1 UNC5C PSMB10 MAP1A GPR150 CXXC4 NOTCH4 SOCS3 PPM1L SH3RF2 NCOA3 CTNNBL1 MDGA1 TMEM62 PRAM1 DGLUCY ACKR1 HLA-B STIMATE FAM221B GBP1 ANOS1 GIMAP4 OAS3 IFNG CR1 HEY1 TMEM268 ESM1 CCL4L2 ABHD16A GCHFR HLA-C OASL PCDH12 ANKIB1 RNASE6 XAF1 MAFB SIT1 NTRK2 SAMD9 CASP1 RHOH PARP10 REEP1 TRHDE NDUFA9 IL2RB CACNA2D2 ZNF618 ARHGEF11 RAP1GAP NRARP TXNIP TMX1 SLC4A4 KCNH4 LGALS3BP RIMS1 C1QC IFIT1B GPATCH11 PCNX1 MMAA GPR84 IFI27L1 PHF11 CD52 SLAMF7 MMP25 PARP14 BCKDHB CGAS CD7 RUNX1T1 IL18RAP GPRIN3 PRSS22 SEMA3G ZFHX4 IRF1 NEURL3 MMP12 TRIM6 ADGRE3 PECAM1 STAT5A BLTP3A WARS1 TGM2 IFI35 CACNA1A IFITM1 HERC5 CD38 OLFML1 NFE2L3 NUDT13 EXOC3L4 SLFN11 TESPA1 SLC37A1 TEP1 PRLR KIAA1755 CCL20 CD180 ST3GAL6 REC8 BCAP29 VSIG4 DUSP5 PCDH18 XRN1 MTURN MYCN TKT ANK2 CEACAM1 FITM2 OR56B1 ISG20 CXCL9 SIRPB2 SERPING1 KMO MICAL2 ANXA2R GBP3 IDO1 SIDT2 SLFN12 SPRR2A LGALS14 TNFAIP2 IFNB1 LCP2 SCARB2 TAGAP VWA2 EYS IL27 GSDMD BMAL2 SYNC IKBKE ZC3HAV1 CXorf38 DENND1A FLT1 GTPBP1 IFNL1 IFIT5 NACAD RIPOR2 RIPK3 TLR7 RAMP3 NOD2 RORB PI4K2B LDB2 HSD17B6 CD74 HERC6 MPZL3 DHX58 SORL1 OPTN BRI3BP AMER1 TLR3 APOBEC3F MYD88 SCYL3 APOL1 ITGAX RAPGEF3 MCL1 IL12RB2 TDRD9 WDR25 CCL24 SCO2 PCDHA10 MOV10 SCHIP1 TSPAN12 KCNT2 CD274 NT5E MMP8 ARSK MAX LIFR DDX60L PPM1K EDARADD CLEC12A PMAIP1 PCDHA3 SSPN CTSO IRF2 IFIT2 TSPAN8 PLSCR1 SEMA6D LAG3 LRCH2 PRDM6 TMTC1 MGAM TMEM256 KPTN VSIG1 SNX10 PYGM NT5DC2 APOBEC3A SLC16A10 PLA1A SLAMF1 MYCBP2 NOXA1 CATSPER1 UBQLNL PLK2 ISM2 SNTB2 MFSD12 CD302 ASCL2 CRB3 CCRL2 PRR36 THEMIS2 CDC7 ETV4 NOD1 PLAAT4 CHMP5 MOB3C DDO LTA4H FABP5 ARHGDIB CPA3 LAMC2 TENT4B VSIG10L ADGRE5 GREB1L IFI6 EDA TMEM106A GMPR CACNA2D4 PC USP42 RND3 FBXO39 NLRC5 BOC FCN3 AFF1 ALPK1 HMGB3 FGF12 POGLUT3 CHML CTSS RIGI PARP9 MYBPC3 PCK2 HSH2D BRCA2 NUP62 NOS2 KCNC3 MLPH SAMHD1 IL18BP VCPIP1 TRIM56 MLKL PLIN5 TRIM38 SLC25A22 DPP4 PAQR5 SBNO2 LY6E F11 IGFBP6 C4orf33 NLRP12 OTOF RELA CHDH SLC2A12 TLE4 HECW2 SLC25A28 RARRES1 EVI2A CARD16 GZMB TCAF2 C4A PLXDC2 TMEM45B MCEMP1 ACAN IFI44 EFNB2 BLZF1 KIR2DL4 NT5C3A VCAM1 PERP SNAI2 SLC46A3 PLSCR4 KLHDC7B ABCC3 ARHGAP20 PARP12 SH3BP2 TNFSF10 CMTR1 APOBEC3G ANGPT4 CIMAP1B RNF114 TAPBPL LGMN C19orf12 MICB ZC3H3 OAS1 C21orf91 FABP4 RETN SOX6 FYB1 ELF4 ABCD1 ASPHD2 OLR1 PTN NTNG2 SIGLEC1 PRORP IFI16 SLITRK2 TYMP GPR34 CADPS RSAD2 SHISA5 SLFN5 KIAA0040 ITGB7 JAK2 TRIM69 USP18 TMEM229B ATP10A TASL MMP15 CIITA CMTM4 SECTM1 PXDNL PARP15 TRAFD1 SCLT1 FOXP3 LPL P2RX7 XIRP1 HELB VENTX CALHM5 SHISAL1 ENDOD1 CCL7 TMEM140 FCGR3B CX3CL1 NUCB1 GJD3 ZG16B TRPC3 CD2 KITLG ACOD1 FAM124A SLC31A2 NUB1 SEPTIN4 ENDOU MDK PDCD1LG2 LILRB4 CBLN3 DRAXIN GOLM1 SLC15A3 PDCD1 VAMP5 AGRN C4B KPNA5 BST2 BTN3A3 RTP4 ACTBL2 TANC2 SMCHD1 BTC RHEX LAP3 TMEM163 SORT1 DTWD2 STAT2 FMR1 SPATS2L CEP57L1 LRCOL1 GRAMD1B IRF7 SLA2 TNFSF15 CNDP2 UNC5B FANCD2 IL15RA PLEKHF1 UBA7 ISG15 MCCC1 RUFY4 TLR4 CXADR ZNF267 CACNA2D3 APOBEC3C IFNA2 ATP2C2 FAM107A LAMA3 PAK3 CFLAR RNF31 DES ZFYVE26 TAP2 NECTIN2 AQP3 CBR3 TFEC S100A9 BTN3A1 REPS2 PSMB8 PPBP DYNLT1 PML ATXN7L1 TRIM26 ITPRID1 NETO2 SP140L SLC18A2 MTHFR ENTREP3 PARP11 ABCC9 ZFP42 BTN3A2 CD40 ISLR EIF2AK2 GUCY1A2 APOL3 FAM167A ARHGAP18 IFIT1 QPCT TRIM14 YEATS2 ARHGEF3 S100B PSME1 ATF5 PRDM8 STOM CMPK2 FGL2 NAGS CYREN IFITM2 GLIPR2 ACP2 CASP10 APOL6 SP100 HAPLN3 PHACTR4 CETP STAC GCNT1 ELOVL3 TRADD CFH LGALS9 CFB GIMAP2 ANGPTL1 CPEB3 WDFY2 CAT STARD8 TRIM22 PIP5K1B PGM2L1 ADPRS ZBTB42 CXCL11 SGCB ADAR IL15 CHIA PATL1 CALHM6 ADAMTS4
Column: TEMI_A_2402868_SM3741.xlsx-B16_48h-ENSEMBL_ID

Genes (646): FANCD2 EXOC3L4 NT5DC2 IFIH1 GBP5 CNTN6 PALM3 CXCL10 RIPK1 BLZF1 S100A3 DTX3L ZNF704 AMOT HYOU1 PRUNE2 CARD14 CX3CL1 FOSL1 EDNRB SLC15A3 C1QB TANC2 GBP4 OASL IFIT2 APOC1 RYR2 IL33R SLC5A8 CCR4 MAOB ZBP1 SCN7A MEFV IFITM1 CD101 RBCK1 BTBD8 JADE2 JAG2 SP110 PTPRN2 RAP1GAP APOL1 PLXND1 SPTBN5 PTGDS SCO2 LZTS3 C5orf34 ZMAT3 HDAC5 ITGA2 GRWD1 IFNG TAP1 FANCI PRXL2B UNC93B1 TGS1 SLC25A28 APOBEC3G ASAH2B ADGRD1 ABCA7 CCL7 TRIM22 ZNF200 C18orf54 PDCD1 PRSS8 ZBTB32 ZNF416 DGKG OLR1 PRR36 FAM229A IFIT1 IFIT5 IBA57 CSF2 CADM4 AP5B1 UBA7 PIGZ MX1 SIRPB2 KHDC4 TOE1 RRS1 DRC8 DDIT3 DIAPH3 SLC9A7 PAPLN FKRP DHX58 WARS1 FBXO5 MOB3C NT5C3A KPTN TTC6 RTP4 CRELD2 MUC21 MCUB TASL TRIM5 ZC3HAV1 EMP3 EMX1 TEX14 TMEM217 BMPER SVEP1 BST2 FAM177B SLC26A4 TRAFD1 RIGI DDX60 ZNF248 TBX6 FAM131A IFI6 KIAA0040 NMI GRIN3A IGF2BP3 INAVA CACNA1A FABP3 FST ACSL5 TNFSF13B SCHIP1 TPH1 SLC1A4 SCYL3 EPSTI1 ALS2CL CCL24 TRIM26 LIN7B ACYP1 IFI44L CDO1 LRRN3 LAX1 SAMD9L CCDC71L JAK2 TDRD7 NAP1L5 FUT4 GK5 MYOCD TAP2 JMJD4 WDR4 PRAM1 BRME1 ASIC3 ZNF385C TDO2 ZNFX1 CA11 EPHX3 SETMAR OPN3 GIPR GBP1 PCDH12 TRIM69 DNAJA1 GRIP2 ANKRD36C XAF1 SAMHD1 HAVCR2 GDAP1 KDELR3 REC8 GBP7 TMEM268 NDRG3 CCDC7 ANO8 CFD ATF5 PNPT1 APOL4 SDF2L1 DEFB1 USP35 ZNF75A SULT1C4 SESN2 CCL4L2 PWWP3A SLC5A3 FAM107A CLEC5A ZNF484 TMX1 CACNA1F FERRY3 ZNF268 ACOD1 PHF11 ADAMTSL3 SLFN5 MGAT2 WDR25 HYPK IFIT1B IFIT3 L3MBTL2 PMEL CASP7 BNIPL TBC1D8 HSPB7 NAPA LYVE1 CNDP2 PSMB8 ASPHD1 FXN CADPS SAMD9 IRF1 TLR4 ISG20 TMEM120B PCK2 RGL3 DNM3 PLD1 TRMT10C ANGPTL1 POLR3C SHFL ZNF583 KLHL13 RUFY4 TAGAP CUL7 PREX2 URB2 UTP14A GTSE1 ZNF469 CXADR TMPRSS4 RUBCN GCLM CLEC3B SRPRB PARP10 RRN3 PSMB10 ZNF202 VAMP5 FBXO39 BLVRB NDUFV2 LOXHD1 UBE2V1 AIM2 ZNF613 CCRL2 PPM1K NHERF2 APOL6 ISG15 KBTBD3 PUS7 ETNK2 EME1 CHTF18 RAB3D SLC35F6 NIP7 ZNF132 SYT11 CBR3 STMN1 SELENOS FAHD2B STAT2 TLR7 FGFBP3 CCND1 ANLN EGFL8 NFE2 GPER1 NID2 KIAA1958 ASPHD2 RIMS3 IRF7 TFEC DUOXA2 SERPINB2 WDR27 LRRC20 DNAH14 SIGLEC7 DCAF8 C1orf216 GPATCH4 CLDN10 SERPINB7 TFB2M HELZ2 CGAS PHF24 TMEM158 BATF3 IDO1 SCGB3A1 PGPEP1 ZNF777 PI15 ATP10A SAA1 CIITA ACP6 SEMA4G DCAKD MYD88 LPCAT4 SECTM1 HDC RNASE6 CACNB3 CRYBG2 PRDM11 RTN2 LY6E WDR62 NME1 LTV1 PLLP FJX1 MYORG CELSR2 KLHL24 SERPING1 IFNB1 EDAR DNASE1L3 KMT5C BMF PSMB9 ARHGAP8 HERC5 FOLH1 FBXO6 GUCY1B1 FFAR2 PNO1 OAS3 MASP1 GPR137C SLFN12 CASS4 BATF2 LAP3 TLR3 GAR1 TNFSF8 ENTPD1 CRACR2A GDPD5 TBX15 RRP15 ZMYM3 ZBTB49 GMPPB ROBO3 MTHFD2 KLHDC7B SP100 ZNF107 CCN4 DHX37 CD274 HAPLN3 SPEG IL18BP SH3GL2 METTL1 CCDC15 ASRGL1 JAML SGCG APOL3 SDAD1 ESM1 PTGR2 ATG16L2 MRC1 CAMK2B DOK4 GIPC3 SLC25A23 GOT1 IL27 SEMA3G MRPS6 PAK1IP1 SCIMP TRIM21 IZUMO4 C16orf86 AP4S1 TRMT61A LYPD5 UVSSA FICD NOP16 CXXC4 HERC6 ARHGEF10 AKAP6 PLSCR1 SERPINB8 ZNF324 MSTO1 CA2 N4BP2 EIF2AK2 PPM1H CYYR1 TRIM29 LDAF1 APOBEC3A GJD3 ADAR CPD SLC27A6 STAC3 HAGHL TMEM256 XYLT2 ADAMTS17 TBC1D5 GCH1 TRIM14 SIGLEC1 EID3 CTSL HMGB3 MOV10 ADRA2C LRP11 WNT2B UNC5B LYSMD2 IQCN SEMA6C UBE2L6 GGTLC2 HERPUD1 IGIP IFT20 TMEM8B CCL8 COL11A2 KCNN1 RXFP1 UBE2S MACC1 SDS COL6A6 PARP12 ITGA7 PUS1 DNAJB11 TCN2 BEND3 DPT ADA SCAMP5 LMOD1 QTRT2 LCN2 TP53INP1 GET4 NLRC5 ARMC6 TRMT6 AMN1 SLFN12L QRICH2 RIOX1 RCAN2 DDX60L PDF PLAC9 ANGEL1 CXCL11 TMEM229B PRSS22 STAT1 GRIA1 ZNF660 IL12RB2 RALGPS1 SHISA5 PRDM10 ANKFY1 SUSD1 CCR5 TSPAN7 EDA IL12RB1 MRTO4 SAMD1 ETV7 ADPRS TMEM62 PCYOX1L MAK16 CNP GSDMB CD2 FREM1 CYP26B1 OAS2 SH3YL1 CLDN12 CCR1 PML HAS2 TRANK1 CIMAP1B USP18 EIF5 PARP14 APOBEC3F SOCS3 YPEL3 GMPR MYEF2 FAM171A2 CAPN13 NOP56 MANF LAG3 S1PR1 CENPN KCNH4 IRF9 PARP9 PYCR3 MAT2A ANXA2R PSME2 ZNF649 DDB2 PSAT1 RNF31 SLC6A1 NPTX1 PRKN GPR55 TRIB3 SOX12 DHPS CCNYL1 SLC28A3 APOL2 MX2 PARP11 GPC4 SLC46A3 IFI16 PASK PRLR ASCL2 RSAD2 CMTM4 IL7 COL6A5 HSH2D UBD DENND2B HEY1 MPZL3 LGALS9 PIGW GRAMD1B MLKL TRIM25 JMJD7-PLA2G4B CMPK2 FOXP3 RGS11 TSPAN2 IFI35 SPRR2A TYMP GBP3 MYCN SAA2 ATAD5 RHOH FIBIN LZTS1 DNAJC30 TXNL4B DMAC2L AGTR1 SACK1A IRGQ SLA2 CXCL9 HAND1 IFI27 HIGD1B OTOF AOC2 MMP25 HIRA CCL2 TPCN1 ITGB4 NBN ANO9 MEIS1 PRR22 ACTA2 LANCL2 PTX3 IFI44 DDX28 NRL CMTR1 CCL20 GALNT3
Column: TEMI_A_2402868_SM3741.xlsx-B18-337_24h-Gene_Symbol

Genes (650): SPRR2A ADAMTSL3 ZNF583 PCYOX1L CLEC5A IFI35 PDF ADRA2C PRLR PRR36 LDAF1 TDRD7 CCL2 LAG3 ETNK2 TMEM62 JAML TRIM69 EID3 CCDC71L ITGA2 USP35 CCRL2 NRL DNAJB11 ACTA2 FREM1 UTP14A CLEC3B AGTR1 ZNF248 CUL7 CLDN10 HEY1 CADM4 RXFP1 SCIMP IFIT1 TMPRSS4 PDCD1 DUOXA2 APOL6 ZNF107 EGFL8 NPTX1 SLC27A6 SLFN12L OAS3 SLC35F6 FOLH1 APOBEC3F GBP1 USP18 CCL7 PARP12 ZNF268 PRSS8 APOBEC3G IGIP AP4S1 SERPINB8 ADAR SYT11 GRAMD1B HMGB3 TRIB3 PHF11 DOK4 AIM2 SCGB3A1 NOP16 PTGR2 NT5C3A SOCS3 DTX3L IRF9 BTBD8 IFI44L NFE2 DDX28 SGCG PRDM10 PHF24 TBX15 CXCL9 IGF2BP3 ZBTB32 RRS1 FST APOL2 PSME2 BATF3 CAMK2B LYPD5 IFI27 PRDM11 TRMT61A MX2 SAMHD1 MEIS1 ANGPTL1 PNPT1 LMOD1 MYD88 AMN1 ATP10A TGS1 FOSL1 NLRC5 CCL4L2 EPHX3 IFI44 KCNN1 CLDN12 MX1 TRMT6 EDNRB SCYL3 ABCA7 MEFV SERPING1 IL27 GUCY1B1 IL33R SDAD1 HELZ2 PUS1 MOV10 HAGHL ANLN SIGLEC1 RUBCN MMP25 EIF5 SEMA4G GBP5 ASPHD1 JMJD4 ADAMTS17 LIN7B SLC25A23 TMX1 SAA1 ANKRD36C ITGA7 FAM171A2 MYEF2 AOC2 TRANK1 TPCN1 PUS7 MGAT2 BATF2 CXADR RNF213 GET4 KIAA1958 RTN2 CCR5 QTRT2 AP5B1 OLR1 NDRG3 DENND2B MAK16 IFNB1 RIPK1 CPD ADGRD1 MRC1 CCR4 MACC1 FKRP STAT2 CFD SDS IDO1 N4BP2 ZMYM3 RRP15 CD2 EDAR UVSSA RAB3D JADE2 RGL3 PTPRN2 SEMA6C PRAM1 SH3YL1 FANCD2 ACSL5 IFIH1 GALNT3 ARHGEF10 TAGAP PCK2 ASAH2B LRRN3 CNTN6 TRIM22 TMEM217 KPTN TPH1 TLR4 ADA WNT2B S100A3 TFB2M PLD1 DDX60 PSMB9 TSPAN7 SIGLEC7 IFNG ATAD5 SELENOS CA2 RNASE6 PRR22 APOBEC3A PTGDS CASS4 RCAN2 DNASE1L3 PTX3 KHDC4 TEX14 NT5DC2 HERC6 LANCL2 DPT MPZL3 GPR137C SLFN5 GRIA1 SLC28A3 UBE2S SLC9A7 ACYP1 SDF2L1 PSMB10 TYMP DNAJA1 NAPA NID2 PREX2 TLR3 URB2 LZTS3 FGFBP3 SLC46A3 IFITM1 PI15 C1QB GGTLC2 MOB3C PML FERRY3 NME1 ACOD1 CCL8 PLAC9 N4BP1 CRACR2A SLC1A4 GPR55 IFIT1B CCND1 IL12RB2 SLC6A1 CNP SLFN12 CCL20 TMEM158 JAG2 CD101 FBXO6 C16orf86 PAPLN GAR1 ANKFY1 SCHIP1 ZNF660 ASRGL1 ZNF75A OASL CRELD2 HERC5 GSDMB MSTO1 SPTBN5 ASCL2 PNO1 PRKN IBA57 MRPS6 CCN4 GBP7 AKAP6 MASP1 ATF5 DNM3 ZNF202 EPSTI1 KIAA0040 SEMA3G CMTR1 GRIN3A CXCL10 DRC8 CSF2 PWWP3A ISG15 CYYR1 BNIPL IL18BP DMAC2L KBTBD3 CXCL11 BEND3 FBXO39 YPEL3 SESN2 RYR2 HAS2 RSAD2 ASPHD2 TRIM26 CBR3 HIGD1B VAMP5 DHPS MANF EMX1 TMEM256 TFEC TTC6 SLC5A8 QRICH2 ENTPD1 DDB2 C5orf34 ARHGAP8 TSPAN2 CACNA1A EME1 IFT20 ETV7 CCR1 HSH2D ZNF704 CA11 GBP3 JMJD7-PLA2G4B PPM1H HYOU1 MRTO4 LAX1 PLXND1 RUFY4 OTOF IFIT5 CD274 FXN INAVA ANO8 GMPR UBA7 RBCK1 ISG20 TRIM5 DDX60L ADPRS MAT2A PCDH12 SRPRB FAM229A CARD14 SLA2 IRF7 ZNF200 SUSD1 XYLT2 EIF2AK2 S1PR1 RHOH APOL3 HDAC5 DDIT3 ZNF469 SLC25A28 MYOCD WDR62 IFI16 SERPINB7 PMEL GDPD5 PIGZ ASIC3 TBX6 HAVCR2 JAK2 TCN2 IL12RB1 SAMD9 EML5 BLZF1 IL7 WDR4 RRN3 SHISA5 ZNF649 REC8 ZBTB49 TRIM29 UNC93B1 TRIM21 TMEM268 HAND1 BMPER SLC26A4 GCH1 TNFSF13B PRXL2B LZTS1 SACK1A GK5 CNDP2 TMEM120B TP53INP1 WDR27 PSMB8 ARMC6 ROBO3 PLLP SERPINB2 GPC4 TBC1D5 LAP3 FICD TAP2 UNC5B PRSS22 TANC2 FANCI CELSR2 CCDC7 L3MBTL2 DEFB1 ESM1 MYCN ZNF132 ZNF324 SP110 ANGEL1 TRMT10C RGS11 GTSE1 RTP4 C18orf54 ZC3HAV1 SULT1C4 DCAKD ZNF484 BMF CGAS FAM177B ANO9 FABP3 COL6A6 PALM3 RAP1GAP SETMAR LTV1 C1orf216 LRP11 CXXC4 TASL TNFSF8 ITGB4 TMEM229B GIPR FAHD2B TRAFD1 DHX58 GBP4 APOL1 APOL4 LRRC20 EMP3 HIRA WDR25 XAF1 SECTM1 IFI6 RIOX1 PASK SCO2 NHERF2 UBE2V1 MLKL HYPK RNF31 DNAH14 HERPUD1 ATG16L2 RIGI PARP10 GRIP2 LCN2 BST2 CX3CL1 CASP7 LY6E CDO1 PARP9 PSAT1 SP100 SIRPB2 SVEP1 MYORG PGPEP1 METTL1 IFIT2 DIAPH3 COL6A5 TOE1 KLHDC7B NAP1L5 FFAR2 LYVE1 IRGQ GIPC3 BRME1 PYCR3 SCN7A SCAMP5 ZMAT3 CACNB3 HSPB7 ZBP1 CACNA1F PARP11 CTSL KLHL24 PLSCR1 TMEM8B SH3GL2 PPM1K STAT1 RALGPS1 TBC1D8 IFIT3 ZNF385C ACP6 SHFL CMTM4 CHTF18 NOP56 NIP7 KLHL13 GDAP1 TRIM25 SLC15A3 CYP26B1 ZNF777 APOC1 GMPPB KDELR3 TRIM14 POLR3C CENPN TDO2 NDUFV2 GJD3 NMI OAS1 SLC5A3 TXNL4B ANXA2R SAMD9L LOXHD1 HDC UBE2L6 PAK1IP1 PARP14 DNAJC30 RIMS3 NBN CRYBG2 CCNYL1 FUT4 MAOB CAPN13 DCAF8 CADPS CCL24 GPATCH4 ZNFX1 CCDC15 UBD GRWD1 TLR7 CIITA SAA2 IRF1 FOXP3 BLVRB DGKG PIGW MCUB IZUMO4 HAPLN3 KCNH4 FBXO5 MUC21 IQCN FAM131A COL11A2 KMT5C SPEG SAMD1 ZNF613 AMOT CIMAP1B FIBIN DHX37 EXOC3L4 GOT1 PRUNE2 STAC3 MTHFD2 STMN1 ALS2CL TAP1 LGALS9 GPER1 LPCAT4 SOX12 GCLM FAM107A CMPK2 ZNF416 WARS1 LYSMD2 FJX1 OPN3 EDA OAS2
Column: TEMI_A_2402868_SM3741.xlsx-B18-337_24h-ENSEMBL_ID

Genes (273): NTRK2 RAMP3 ZC3HAV1 APOBEC3F SLC46A3 IFI16 VWA2 CD1D TRAFD1 CIMAP1B IFNA1 LAP3 CASP10 TPSG1 TRANK1 TRIM26 CHMP5 IFIT2 IFI27L1 TMEM119 PARP9 PSME1 XAF1 IFI35 ALPK1 IFI6 PROCR DGKG GRAMD1B USP18 TENT5A LIFR GBP3 CFH PTPRN2 TAP2 PLPPR4 PLEKHA4 UBA7 HERC5 OR52N4 IFNA8 DDX60 TRIM21 GBP5 DDO TDRD7 ANGPT1 IL4I1 ANK2 MDGA1 C1QC RBM43 APOL2 RNF31 APOL6 SP100 BST2 OASL MDK IFNL1 CPED1 SPRR2A PARP11 CTSO MMAA IRF1 PSMB8 PSMB9 ANKFY1 BTN3A3 ASPHD2 HERC6 CXCL11 SAMD9 LGALS3BP PARP12 CNP PARP10 CCL8 GBP7 IFITM1 REC8 TCN2 APOL4 RND3 RBCK1 GRIP2 MYD88 SIGLEC1 IDO1 FBXO6 CCL7 TRIM14 OAS2 IFIT5 CXCL10 SLC15A3 EXOC3L4 LGALS9 KIAA1755 FGL2 MEFV GTPBP1 MX1 FFAR2 LY6E TAP1 CD101 CMPK2 IFIT3 SSTR2 PHF11 UNC93B1 VAMP5 DHX58 IFI44 C1QB HLA-DOB STAR ANXA2R GBP1 NOS2 PLSCR1 IFI44L SCO2 GBP4 SERPING1 CMTR1 EIF2AK2 IFIT1B CD274 RSAD2 MTHFR PRDM6 SP110 GATA5 MOV10 RIGI IFIH1 NAPA SGCB RARRES1 AP5B1 GMPR UNC5C TMTC1 IFNB1 IRF9 TRIM25 OLFML1 GSDMD IFNL3 TRIM5 RGL1 SCARB2 HSH2D C1S APOBEC3G JADE2 TAGAP IFITM3 OR52N2 ISLR HS6ST2 DTX3L ISG20 STAT2 NUB1 CLEC5A NTNG2 IRF2 CX3CL1 NLRC5 UBD MOB3C CD38 THEMIS2 STAT1 BMPR1B IL18BP TRIM69 SHISA5 SLFN12 IGF2BP3 NMI PML IRF8 KITLG C1R OAS3 TNK2 GIMAP7 WDR25 TASL ADPRS PGM5 PLAAT4 ANGPTL1 EPN3 NEURL3 ZBTB32 WARS1 TAPBPL CIITA GJD3 ELMO2 TNFSF13B CFB APOBEC3A ZNFX1 BATF2 IFIT1 ETV7 APOL1 MLKL GCH1 KPTN PSME2 SHFL ADAMTS4 CCL24 RUFY4 IFI27 SECTM1 B2M RNF114 TRIM38 NTN1 GBP2 PARP14 TNFSF15 EPSTI1 CTSS IFNA2 KLHDC7B CCR1 MCUB TRIM22 RTP4 AIM2 PNPT1 CASP7 DDX60L UBE2L6 TNFSF10 CXCL9 BOC MX2 IL15RA LGALS14 FOLH1 LGI4 IL22 TYMP IL27 OTOF ADAR ZBP1 ISG15 PSMB10 APOL3 SLC25A28 TAPBP HAPLN3 SAMHD1 TLR3 IFNG JAK2 ABHD16A SAMD9L HELZ2 IRF7
Column: TEMI_A_2402868_SM3741.xlsx-B18-337_48h-Gene_Symbol

Genes (277): ANGPT1 TMTC1 PLPPR4 RBM43 ISG15 DDO GIMAP7 SP110 IL27 TNFSF15 GATA5 CCR1 EXOC3L4 GBP4 GRIP2 CCL8 THEMIS2 UBD APOBEC3A CHMP5 ADAMTS4 IL22 ANXA2R TRIM69 RNF31 N4BP1 TLR3 PARP9 NEURL3 USP18 WARS1 NMI XAF1 IFIT3 TNFSF10 TRIM38 GTPBP1 IFI44L EPSTI1 IRF7 STAT1 EPN3 CTSS OR52N2 APOL2 RAMP3 CXCL9 NTRK2 IFITM1 LGI4 BOC PSME1 FGL2 CIITA OTOF SECTM1 TENT5A GBP5 IL4I1 CIMAP1B CD101 RNF114 IRF8 CXCL11 SAMD9L ELMO2 SGCB FOLH1 CNP SLFN12 ALPK1 SLC25A28 PROCR NAPA MMAA TRANK1 CLEC5A IRF2 ETV7 LIFR GCH1 GBP3 BTN3A3 SAMD9 SP100 TAPBPL TAGAP B2M MTHFR APOL6 SHFL IFNL1 SCO2 DDX60 CMTR1 IFITM3 C1QC IRF1 LAP3 NUB1 PLAAT4 SERPING1 IFNA1 OASL IFIT2 HERC6 NOS2 IFI27L1 SEPTIN4 SSTR2 ZC3HAV1 APOL3 OAS2 DTX3L MDGA1 IFIH1 SHISA5 C1S APOL1 PNPT1 ANK2 SPRR2A TNK2 ABHD16A SLC15A3 MX1 C1R ASPHD2 TCN2 NLRC5 UBA7 APOBEC3G HSH2D CD38 CD274 AP5B1 GMPR PTPRN2 MYD88 RIGI TRIM14 AIM2 ADPRS PSME2 IGF2BP3 TRIM26 UBE2L6 IRF9 KPTN PARP12 MX2 IFNA8 FFAR2 REC8 SLC46A3 IFIT5 STAR LGALS3BP TRIM22 SIGLEC1 IFI35 MCUB PLEKHA4 IFI16 PGM5 DDX60L NTNG2 C1QB RBCK1 TRAFD1 TDRD7 MEFV GSDMD LY6E LGALS14 JADE2 JAK2 ANGPTL1 DGKG OLFML1 DHX58 STAT2 ZBP1 ANKFY1 MLKL CTSO RSAD2 HERC5 IL15RA UNC5C RARRES1 TNFSF13B APOL4 VWA2 CFH PARP11 UNC93B1 IDO1 CCL24 RUFY4 IFIT1 TAP2 KITLG ZBTB32 BMPR1B RND3 IFNB1 PML GBP2 PRDM6 CD1D HAPLN3 TRIM21 KIAA1755 RNF213 OR52N4 RTP4 CX3CL1 PSMB10 IFNA2 PSMB8 LGALS9 PARP14 GBP1 TASL PSMB9 ISLR PARP10 SAMHD1 HELZ2 SCARB2 ZNFX1 GRAMD1B ISG20 MDK IFNG TPSG1 HLA-DOB CFB BATF2 CPED1 TAP1 FBXO6 TYMP BST2 KLHDC7B GJD3 TRIM5 TMEM119 OAS1 WDR25 IFNL3 TAPBP EIF2AK2 PHF11 IL18BP PLSCR1 APOBEC3F IFIT1B IFI44 MOV10 CASP10 CXCL10 HS6ST2 GBP7 IFI6 ADAR NTN1 RGL1 MOB3C CMPK2 TRIM25 CCL7 OAS3 CASP7 IFI27 VAMP5
Column: TEMI_A_2402868_SM3741.xlsx-B18-337_48h-ENSEMBL_ID

Paper: PMC11421153 (part 2 of 2)
